Source: Rummagene, which extracts columns of genes from supplementary tables. Genes are given as human symbols even where the study used another organism, and not in the table's order.

Genes (1034): RING1, GBE1, NCLN, ACAP3, MYO15B, JARID2, RPL29, ELMO1, RNF166, COPS9, PHIP, DENND4B, SNX3, THOC1, ORMDL1, EIF2S3, XYLT1, ANAPC15, TRIM33, AGAP2, RALGAPA1, BAZ2A, PPARD, INPP5D, EIF1, APEX1, ENTPD6, TMEM45B, HNRNPM, MAX, NEK7, GABARAPL1, M6PR, TRMO, LMNTD2, SKAP1, FAM76B, RWDD1, PIH1D1, KPNB1, SGMS1, ST13, CIAO2B, TCF20, SRSF2, TIPARP, HDIP1, ZNF101, LTBP3, MXRA8, CALM3, DRAP1, DEGS1, ABHD3, TMPO, CIRBP, ITPR3, ADAM17, OCIAD1, CALR, LYAR, CC2D1A, DPP7, PDHB, XPO6, FAR1, FASTK, KRI1, S1PR5, UNK, ATXN2, USP47, CTBP1, PTPN23, VWA8, ARL16, IL10RA, MACO1, MAP3K10, MIEN1, EMP3, PLXNC1, S100A4, OSTM1, TCF7, EP300, IL2RG, MED13, SELENOO, CAMK4, NFRKB, PTBP1, ATP5PD, MAST3, ASCC2, GRIPAP1, TRIM8, RPS27A, SCAP, EIF4B, TRMT2B, DEXI, PITPNM1, HCLS1, ARHGDIA, WDR1, NRDC, AP1AR, MCM7, DUT, GPAA1, TECPR1, RALY, UFM1, RPS9, SUB1, PLAC8, SAFB, SEC23A, FLYWCH1, DVL1, GRK2, UBE2M, DHX58, KDELR1, SRP14, ATG16L2, DOCK8, YWHAH, STRN3, CXXC1, UBL5, PFDN4, UBE2R2, ARID4A, CCDC91, PPIH, BCL2, COX7C, CFL1, PSMA4, SRSF11, MARK2, GDPD3, SREBF1, CELF1, SCAF4, CRTC2, PSD4, EIF3A, ARPP19, HGS, ZAP70, ADAMTS10, SAT2, TSSK3, ATP6V0E1, SAP30BP, VPS11, ACADVL, PHKA2, CNOT4, LTAP1, ENGASE, HDLBP, CCDC59, CCDC186, RPS18, SRSF3, DNAH1, CCNL2, EXOSC9, MED15, TMUB2, ARRDC3, ATXN2L, GLG1, C2CD2L, BAG6, SLC37A3, UPF1, CASP8, PI4KB, NONO, TUBB1, PIK3CD, MTMR1, SMARCC1, COMMD7, TAGLN, GNE, RPS19, PIP4K2C, NFKB2, PHB1, CMC1, NOP2, MARK3, MYBL1, SZT2, TAGLN2, ZNF428, SEPTIN9, BAG3, SELL, ZNF800, AP2S1, FXR1, PPP1R12C, MYH11, ATP5F1E, SIPA1, CD82, RPS14, ERICH1, AGAP4, HNRNPA1, FKBP3, STAU1, GIT1, CAPRIN2, ARFGAP1, DOK6, PITPNC1, BRMS1, ZFAND1, PRKCSH, HTT, CDKN2D, AKAP10, RIN3, SRSF5, TUBGCP6, MED12, C1D, UTS2, DEF6, TRPM7, MLLT6, ZNF598, SEC63, RAD23A, GUK1, CMTM8, CHD3, UBA52, CSGALNACT2, SBNO2, CHCHD10, GNAS, MAN1A2, SLC25A53, ANGEL2, CNPY4, PRKAR2B, PARP16, TRA2A, MTA2, FTL, BCLAF1, EHBP1L1, BICDL1, RPL15, SF3A2, TBCD, FCMR, HMGB1, HNRNPA2B1, UQCRQ, CARS2, TMEM259, HSPA9, NEDD1, C11orf58, EEF1D, METTL3, SH3BP2, TRIM58, SAFB2, NSRP1, CYBA, PFN1, NOA1, COPA, EIF4G1, NDE1, GPX4, TMEM161B, SPEG, RARS2, MIA3, CARNS1, PMVK, SF3A1, SELENOT, TXNL4A, PARL, TSR2, STAT3, ILF3, MRPL3, PLCB2, RNF10, NUCLEOLIN, MIB2, RPL35, JTB, USP42, KIFC2, MAP4K1, PRELID1, STARD7, MAPK8IP3, KMT5B, RELA, XPC, COX6C, TMX1, CISD3, TSR1, UBXN1, MAP3K11, ELP1, DDX39A, VRK2, LYSMD2, GTF2F1, ITM2A, HNRNPH3, ZNF148, RPS12, FCHSD1, PPP1R12A, HPF1, TTC3, HDAC1, SMG6, PMAIP1, TEPSIN, INTS6, SRSF7, FMNL1, DDX56, FAM133B, GMCL1, CTR9, TRAPPC14, RBM39, MRPL32, PIN1, ARHGEF2, RPL34, CBX1, NOTCH1, TMSB4X, ARL6IP6, PGGHG, ATP5MK, VIL1, PSTPIP1, DLG1, WIPI2, SEMA4C, EIF5A, LTBP4, LGALS8, PANK4, ROCK1, RPL41, GYPC, METTL26, EXOC7, SAP18, YTHDF2, TRABD, BCAS2, REXO1, NLRP1, EIF3I, NT5C3A, TBC1D10C, UCK1, THOC2, ICAM3, RPS21, SCRIB, UBE2J2, BCR, TBKBP1, OGG1, PMS1, DCAF15, NF1, UNC119, DVL3, EVL, ESYT2, PXN, RECQL, DNAJC8, TAF15, GMIP, TOM1, NAA15, IRF7, FAM221A, CCDC88B, ADD1, ARHGAP1, CCDC93, PCGF5, DAXX, COPB2, MMP25, TAF11, DPH7, DOK2, CD74, PSMB6, PRR14, CDC73, RPL10A, SEC24C, CCDC61, STAT5A, SUPT5H, TIMM10B, MACROH2A1, C1orf21, POLRMT, MAP2K7, REC8, SIRAL1, DGKA, JUND, CALM1, ANKRD13A, CREB1, GRAMD1A, CMTR1, PTBP2, SF1, CAPRIN1, DDX3X, GGPS1, CRYZ, TRERF1, ABHD17C, YTHDF1, TSLIG3C, ERCC1, TRIM69, NEMF, RNF40, STAT6, GPR88, MORC2, PTPN12, GAK, TOR1A, CDKAL1, MYLK, SVIP, H3-3B, SIDT2, CEPT1, MAP3K7CL, PCSK7, TRIM14, CIBAR1, RASAL3, CCNK, ADRM1, ABCF1, GTF2I, TRAM1, YBX1, OCIAD2, BTAF1, IDH2, SRP9, GSTK1, RIDA, CDKN1B, CENPT, RPS16, MAPRE2, SPTBN1, BBS2, SLC11A2, LENG8, ARGLU1, RPL7, PPP3CA, UBE2D3, OSBPL7, ATP5F1D, DTX3, LRRC59, FUS, RAP1B, LITAF, F13A1, ADD3, TANK, AUP1, CLIP4, PLP2, MZT2A, OSBPL2, NOAZFP, TMED9, PQBP1, DAP3, ZC3H4, GBP5, TRMT1, HSD17B8, WHAMM, SYNGR2, PKN1, OGFR, SELENOF, YWHAB, SNAPC4, TMEM39B, SNAP23, RARA, JAK1, CAP1, UQCRH, PPP1R2, FTH1, PSMC2, RPL31, CD3E, GOLT1B, SYTL1, SSH2, ROBO3, TAF1C, FMR1, MRPL55, ZNF821, COX4I1, CUEDC2, ITM2B, TUBA4A, RFTN1, MGAT4B, TNFAIP3, DCTN2, MORF4L1, ZNF181, RPL6, RPL24, ERC1, NCBP2, ZNF326, SEL1L, LCP2, EML3, ACAP1, ANXA2, IFFO1, BCL3, FTO, HNRNPH1, DMAP1, TMEM214, EIF4E2, ANO9, UBE2S, INO80E, LIN7A, HERC3, RPS23, WBP2, ZNF316, DDX42, SRA1, GLUD1, SEC62, SIGIRR, YEATS4, FKBP8, HMGN2, TAF3, COQ8A, RASGRP2, SMN1, SUPT20H, RPS24, UBE2B, HSD17B7, CARD11, INSIG1, SURF2, NMT1, ZEB2, TBC1D17, STK10, MLLT10, ZNF3, NOL9, ALDOA, TAF6, PSME2, H2AC6, BCAP31, NIP7, SGF29, DIAPH1, ROCK2, ECHDC2, TAF4, FGFR1OP2, CCNY, HNRNPUL1, PTPN6, POMT1, CYC1, GIGYF1, ARL6IP5, EIF3E, RPN2, CYBC1, ABRAXAS1, RPS5, CLTB, SET, TMEM135, PARP10, XBP1, TMBIM1, ZCRB1, SF3B4, HNRNPAB, CWC25, ZZZ3, KDM6B, CARMIL2, ATP6AP1, HNRNPA3, SLC11A1, PDE7A, GRK6, SREK1, ACTB, TMEM131, DNM2, PRPF38B, NME3, CDKN2AIP, MYO9B, GNAI2, SURF4, TNIP1, WDR18, ADAM8, HUWE1, CCR10, BCL2L12, GNPTG, ETF1, OPA1, NR1H2, TLR5, POLG, SREBF2, ANP32B, RHOT2, SRSF9, DOK1, C1orf122, ADGRE5, ERH, TUFM, CCL3L3, SMARCAD1, YIF1B, RPL19, IRF3, SGO2, OGT, THRA, NCOA4, GGA2, ERLEC1, SLC25A32, IDUA, ATXN7L3, CHTOP, LGMN, BSG, CDK16, CSNK1D, RFX1, USP20, COA6, FAM229A, MRFAP1, ARF1, GLIS3, XPA, TPGS2, DDA1, TRAPPC2, IL18BP, DCAF1, DUSP1, FHIT, NIN, NBPF15, OTUD5, LSM5, MED27, TIAM1, CCT4, FLOT1, CSPP1, MPRIP, B3GNT2, TRMT11, U2AF2, ARHGEF1, PRKDC, MAPK3, F2R, MED25, ESAM, MYBBP1A, ELF1, MAF1, DYNC1H1, TPM3, SLC7A6, RPL22L1, STX8, NGDN, TOP1MT, DARS1, MGAT4A, PCIF1, MBD4, TBC1D25, LETMD1, RAB18, NPC1, LMBR1L, LSM4, TRMT1L, TANGO6, NFATC2IP, UBE2Q1, CHD8, UBTF, EIF3F, AURKAIP1, PRR7, TRAPPC10, RIOK1, HOPX, RNPS1, BRPF1, RPF1, PRKACA, NRGN, AXIN1, NSMCE1, COL18A1, NR1D1, CCDC71L, TNK2, SKIC2, FLNA, HSF1, FBXW5, RNF214, PRRC1, SNRPA, CNIH1, NDRG1, AP2M1, SON, RPS15, FTSJ3, MTDH, C11orf21, SP3, TRAPPC6B, MAGOHB, FYB1, BRD4, CAMTA2, YPEL3, CACNA1H, TBC1D16, PHF19, RBM3, KHSRP, LCMT2, E2F3, PSMC6, RBM25, CDK7, ANKLE2, AKAP8, RXRB, HBP1, DDRGK1, TSEN54, ZBTB44, TMEM165, TMEM106C, NAP1L4, ATP6AP2, ZMIZ2, B2M, TRA2B, SSB, ATRAID, RPL14, ZSCAN25, KPNA5, TFDP2, HSP90AB1, PTPRJ, VSIG2, SPAG7, LIMD2, PRXL2B, TP53I13, RPL37, CNOT3, NELFA, CCT5, PSMC3, PIK3R1, APLP2, PPP1CA, CD37, ORMDL3, ARRB2, PIP4P1, CDC123, TAMALIN, PRP4K, MRGBP, SEC61A1, NSD1, HP1BP3, CHMP7, RAB7A, GRAMD1B, CISD2, SPOCD1, AKT2, GADD45B, THBS1, ABCF3, DAPK3, EIF4G3, EZR, SMARCC2, EML2, ARMH1, DPM3, APP, NCOR2, ZNF273, EIF3G, TENT4A, ZSCAN18, FAAP20, IKBKB, NPM1, SLC25A36, POLE4, FHIP2B, UNC45A, ZNF331, ITGA4, SAP30L, TSPYL2, SIN3B, ITGB7, RTN4, CAPN12, RNF44, ZNF570, JAML, GTPBP4, ZFAND5, GMFB, QKI, DROSHA, SAXO6, NECAP2, HAPLN3, CLK1, MACF1, TOE1, PHF3, NOSIP, SF3B2, CSNK1G2, HNRNPC, COQ10A, SEPTIN6, VPS9D1, MCM5, ALDH3A2, SLTM, DMXL1, GOLM2, AFF1, UPF3A, BAX, MBD1, SF3B1, TMEM127, VEPH1, DAZAP1, MTERF4, TMA7, TSR3, SEPTIN7, ACOT2, ODC1, RBM10, CPSF7, RPAP3, GOLGA7, PLCD1, ATXN7L2, SPTAN1, LUC7L, DNAJA1, WBP11, IRAK1, HPGD, NCAPD3, P4HB, L3MBTL2, AP3D1, ASB7, HDAC6, ZNF558, HEATR5B, ZFAND2A, RPL27, TERF2IP, POLK, PITRM1, MLF2, INF2, TXNIP, FBXW7, RSBN1, PHF1, UBE2D2, NFE2L1, MZT2B, PRKCI, MARCHF6, CAPZA2, CDC25B, RANBP3, SNRPD2, ZNF35, MYH9, ANKZF1, DUS1L, SPCS2, RBL2, NAP1L1, ANP32A, NMI, SFPQ, LGALSL, ITGAL, SHARPIN, LPCAT4, AKNA, SPOCK2, ADGRL1, POMP, PUS1, NELFE, CDIPT, CNOT9, HLA-F, ARL15, CHTF8, NFYB, YAF2, PSIP1, HAUS1, DDX54, KCND3, RGL2, PKD1, PAIP2, CDC37, NDEL1, CHIC2, DDX23, DUSP28, DEK, ABCD2, RTF1, EIF2S1, OS9, NOB1, STAT2, CHCHD7, EIF2B5, ACIN1, FBL, RNF126, NEK9, ZYX, CGGBP1, GALC, SMARCA2, METAP2, MYO1F, CLASRP, RGS18, PPP1R7, HMG20B, ARHGAP45, TSC1
Column: 41467_2017_2688_MOESM7_ESM.xlsx-a_q_0_01_log2_fc_5-Supplementary_Dataset_5_Differentially_used_exons_according_to_WTS
Caption: Whole-transcriptome sequencing (WTS) of 1**5**  Supplementary Data 5

Genes (1036): INPP5D, TSR3, SEC61A1, ARFGAP1, BCL2, INF2, SUB1, TRIM58, CDC123, CD37, CDKN1B, FHIP2B, GPR88, EIF4G3, SLC7A6, HLA-F, PARP10, XPC, CSNK1D, NEMF, NRGN, ZNF570, NFE2L1, RPS18, F13A1, RPF1, HSP90AB1, SMN1, MTA2, NR1H2, RPS15, ATXN7L2, KRI1, DVL3, STRN3, TCF20, SF3A2, GRK2, ADGRL1, CALM3, PSMA4, ADGRE5, SRA1, AXIN1, TUBA4A, CDC73, MARCHF6, PCGF5, TRIM69, MAF1, OSBPL7, ODC1, GALC, RNF126, MRPL3, NMI, FKBP3, THOC2, TMX1, TRMT1L, PTPN23, ARPP19, EIF4G1, NEDD1, BCR, MTDH, CMTM8, RPL6, HNRNPH3, IFFO1, HCLS1, UQCRQ, GOLGA7, SAP30BP, TRIM14, MAST3, MED13, SON, INO80E, JAK1, CYC1, TRIM33, CENPT, TSPYL2, TMEM135, MYO15B, ARF1, L3MBTL2, CLTB, ERC1, TUBGCP6, USP47, PPP3CA, TBC1D16, TAF15, SMARCC1, RPL31, ZNF3, EHBP1L1, MAP3K11, DEGS1, GLG1, RALGAPA1, PRR7, HNRNPAB, CNPY4, RECQL, EIF3G, MORC2, RBL2, CHMP7, ATG16L2, DDX3X, ERH, E2F3, ZAP70, TRAPPC6B, MTERF4, UNC45A, TMEM106C, CYBC1, NSRP1, GOLT1B, PUS1, TMEM214, B3GNT2, EXOSC9, PPP1R12C, TRPM7, YIF1B, ZFAND1, TNIP1, LPCAT4, TMEM161B, ATP5MK, FASTK, SLC11A2, ARRDC3, TP53I13, THOC1, ATP6V0E1, IDH2, ATP5F1E, EML2, CPSF7, HOPX, RBM39, BRMS1, NFRKB, KIFC2, POLK, PITRM1, PPP1R2, HDAC6, CARD11, FTL, CDKAL1, PRRC1, MBD1, CAMK4, SH3BP2, FTH1, VRK2, MARK2, TIAM1, ANP32A, APLP2, STARD7, MIA3, MYBBP1A, FLOT1, TRAPPC10, KDELR1, SBNO2, FLNA, NEK7, LGMN, NOB1, NOP2, PSIP1, CALM1, HNRNPA3, JUND, SVIP, DUSP1, POLG, TMEM127, S1PR5, CSGALNACT2, WBP2, SGF29, HSPA9, NME3, CBX1, RWDD1, OS9, TAF4, NGDN, MTMR1, PLCB2, PI4KB, HNRNPA2B1, DOK1, VEPH1, CCDC71L, UBTF, EIF5A, CNIH1, SIRAL1, TECPR1, GABARAPL1, HNRNPM, HAPLN3, RXRB, LTAP1, MED12, TSR1, LYSMD2, HSD17B7, RPS21, EIF3A, SIPA1, CNOT4, EP300, CMC1, NF1, TMEM45B, S100A4, GLIS3, GMIP, EIF2B5, TAF6, SNRPA, CAPN12, YBX1, ADAMTS10, RPS12, ADAM8, CDKN2AIP, SRSF11, FYB1, EZR, HNRNPH1, MAPK3, RPL35, DDA1, MACO1, APEX1, CALR, TAF1C, COX4I1, CELF1, ITM2B, TSLIG3C, DROSHA, METTL26, PHIP, ENGASE, ANKZF1, PANK4, TXNL4A, PRKDC, ETF1, RARA, SREBF2, MBD4, STAU1, HNRNPC, OCIAD2, ESYT2, ARRB2, CRTC2, FGFR1OP2, COPA, UQCRH, BRPF1, H3-3B, TMUB2, PFN1, FBXW5, CFL1, PTBP1, LIN7A, MORF4L1, COA6, SEC63, ABRAXAS1, SRSF5, MGAT4A, DUS1L, TMA7, ILF3, NONO, FAM221A, CLASRP, LETMD1, MGAT4B, NELFE, GSTK1, ITGA4, PIN1, COX7C, GRIPAP1, STK10, UBE2J2, HDLBP, MPRIP, KCND3, NFATC2IP, DNAH1, SAXO6, AP2S1, ARID4A, CACNA1H, GLUD1, WBP11, OGT, IL2RG, DDX23, MAP4K1, SELL, SRSF7, PMS1, MED27, YTHDF1, ATXN2L, NDRG1, BCL2L12, GTF2F1, TMEM39B, UPF3A, PTPN6, DAP3, HP1BP3, CD82, SPOCD1, RPAP3, P4HB, SNAP23, PIH1D1, ABCD2, DAZAP1, ANKRD13A, RPN2, XPA, ORMDL1, TAMALIN, MIEN1, TRMO, GNE, UBE2Q1, INSIG1, GDPD3, TAGLN, RPS23, ATXN7L3, NOAZFP, DNAJA1, C1orf122, TBC1D17, TRAPPC14, GRAMD1A, WDR18, DYNC1H1, ACIN1, MRFAP1, ROBO3, CC2D1A, SEC62, ARHGAP45, MRPL32, CAPRIN2, DDX42, GTPBP4, DMXL1, HDAC1, TMEM131, C1D, PDE7A, MARS1, OSBPL2, ARHGDIA, UPF1, TRIM8, ZBTB44, IRF3, CCDC93, PQBP1, SEPTIN7, FKBP8, EXOC7, CMTR1, RPL10A, SPTBN1, EIF1, SRSF2, ATP6AP2, GPAA1, MYH11, TPGS2, MRPL55, CIRBP, MACROH2A1, RASAL3, PSMC6, GGPS1, CUEDC2, NFYB, SUPT5H, ZNF148, EIF2S3, RELA, FMR1, RNF166, COX6C, ELF1, RNF40, DEK, LGALSL, SELENOF, TFDP2, ANO9, RPL29, RPS24, GIT1, TNK2, FAM133B, DDRGK1, XPO6, EIF4B, IRF7, EMP3, SYNGR2, NT5C3A, SF3A1, CDK16, ANP32B, DEF6, SZT2, SURF4, SP3, ATP5F1D, ZNF821, CNOT9, CCDC91, LMBR1L, NUCLEOLIN, SREBF1, UNC119, DENND4B, HUWE1, TMPO, HDIP1, UCK1, DDX39A, MZT2A, LENG8, FUS, RBM25, GADD45B, TBC1D10C, TBC1D25, GNAS, MYH9, AURKAIP1, FCMR, NCOA4, ZCRB1, NDEL1, ABHD17C, MYLK, UBE2M, FAM76B, MED15, CWC25, SNX3, ABHD3, BCAP31, SEMA4C, ANAPC15, FAAP20, DVL1, FAM229A, TRAPPC2, TMBIM1, NR1D1, C11orf58, DCAF1, ATP6AP1, TSR2, PHKA2, TOP1MT, GBE1, CD74, NAA15, TCF7, PSD4, SEPTIN6, PPIH, SPAG7, CCT4, PFDN4, AP3D1, ACOT2, HPGD, TAF3, CARNS1, KHSRP, SNRPD2, MMP25, CHCHD7, PXN, BCAS2, SMG6, ERLEC1, NIP7, STX8, NOSIP, PTPN12, METAP2, TOE1, UBA52, STAT3, TPM3, ARGLU1, MAGOHB, HEATR5B, CAP1, UBE2S, RPL7, PSTPIP1, TNFAIP3, CARS2, TRAM1, GMCL1, ORMDL3, SMARCC2, SLC11A1, CCR10, SRP14, RPL24, CDIPT, RPL41, COL18A1, ABCF3, FBXW7, NECAP2, TXNIP, NBPF15, CEPT1, ZEB2, PCSK7, CHD3, COQ8A, ACADVL, U2AF2, NSD1, CDC37, CSNK1G2, OGG1, ICAM3, GNPTG, DAXX, ARL16, RASGRP2, HTT, HNRNPA1, SRSF9, POLE4, JARID2, NEK9, RPL27, GOLM2, HGS, ZFAND2A, PDHB, PRPF38B, IRAK1, KPNA5, PHF19, OTUD5, B2M, MLLT6, RSBN1, YAF2, LTBP4, CASP8, ZNF181, CHTF8, VIL1, CCDC59, PIP4K2C, COPS9, XYLT1, ARHGEF2, CHD8, SMARCA2, UBE2D3, AFF1, PRP4K, DPH7, POMP, CHCHD10, BTAF1, REC8, NCLN, PHB1, SLC25A32, CIBAR1, RGS18, DEXI, RBM3, CSPP1, ZNF35, BICDL1, CNOT3, LSM5, PLCD1, SF1, ADRM1, ANGEL2, RAP1B, RIN3, NOTCH1, ANKLE2, CCT5, STAT6, EIF4E2, USP20, LSM4, ANXA2, GIGYF1, YTHDF2, WDR1, UBXN1, NRDC, PRKCSH, OSTM1, NIN, RPS5, SAP18, SF3B2, RPL19, SPTAN1, METTL3, SET, FHIT, IL18BP, SKIC2, PIK3CD, RPS16, MRGBP, THBS1, EIF3E, ZNF101, USP42, DOCK8, EVL, TRMT11, ZMIZ2, UBE2D2, DRAP1, SRSF3, QKI, ZFAND5, PMVK, PPP1R12A, COMMD7, SGMS1, CIAO2B, PRXL2B, DOK6, BAZ2A, ST13, TTC3, DUT, HMG20B, ROCK1, AUP1, PHF1, GUK1, ZYX, DDX56, CGGBP1, THRA, TANGO6, RPL14, ITPR3, MYBL1, SEC24C, ARL15, SKAP1, REXO1, RFTN1, GYPC, RNF214, OGFR, YWHAB, CAPRIN1, RBM10, RNF10, ZZZ3, RPS19, RAD23A, SEL1L, RPS27A, JTB, CCDC61, UBE2B, MYO1F, TUBB1, PITPNM1, GNAI2, RHOT2, ZNF273, HMGB1, TSSK3, ARHGEF1, MAPK8IP3, SIN3B, NOA1, SF3B1, PLAC8, SAT2, EIF3F, INTS6, RTF1, SCAF4, SF3B4, GAK, FMNL1, BCL3, TRERF1, GBP5, APP, ZNF598, ECHDC2, TMEM165, TIPARP, CHIC2, M6PR, XBP1, PRKCI, SPOCK2, VPS9D1, ELMO1, ZC3H4, YWHAH, YEATS4, TBCD, LIMD2, DCAF15, MCM7, VWA8, NPM1, MIB2, AGAP2, CRYZ, LTBP3, PHF3, WHAMM, CCNY, ITGAL, GRK6, ITGB7, PRELID1, PRKACA, CLK1, CTBP1, TENT4A, KMT5B, PRR14, ZNF800, RFX1, TMSB4X, ARL6IP5, TOR1A, SFPQ, SLTM, PKD1, MLLT10, SREK1, CYBA, UBE2R2, FLYWCH1, TRA2B, DDX54, SAFB, GTF2I, SSH2, ADD3, CDKN2D, AP2M1, MACF1, NMT1, OCIAD1, RIOK1, SELENOO, SCAP, FAR1, SYTL1, UTS2, NSMCE1, DIAPH1, SEPTIN9, POMT1, RPL37, CCL3L3, SMARCAD1, NELFA, SURF2, NAP1L4, EML3, VSIG2, EIF3I, PARL, DPP7, TSC1, HSD17B8, CXXC1, DPM3, F2R, TEPSIN, LITAF, PTBP2, YPEL3, STAT2, BSG, C11orf21, PPP1R7, DUSP28, SPEG, CISD2, TBKBP1, TIMM10B, PAIP2, FBL, RNF44, MED25, PKN1, MAP2K7, ATRAID, EEF1D, HMGN2, MXRA8, WIPI2, FTO, DGKA, MAP3K10, PSMB6, LCP2, SLC25A53, HPF1, ADD1, SELENOT, CAPZA2, ZNF428, ACTB, TMED9, PARP16, ENTPD6, CAMTA2, TUFM, MAN1A2, AP1AR, HERC3, GMFB, IL10RA, PRKAR2B, SCRIB, BAG6, OPA1, SUPT20H, JAML, RPL15, RGL2, ERCC1, ERICH1, NLRP1, SAFB2, RANBP3, TOM1, NCBP2, HBP1, PTPRJ, ATXN2, ABCF1, NCAPD3, TRA2A, ZNF316, H2AC6, CISD3, AKNA, CD3E, MAPRE2, UBL5, FXR1, DNM2, NOL9, NFKB2, DCTN2, TRABD, DOK2, ELP1, NAP1L1, UNK, ROCK2, SLC25A36, ZNF326, CREB1, DAPK3, DARS1, FCHSD1, PIP4P1, ZSCAN18, SEPTIN2, STAT5A, TSEN54, PMAIP1, CDC25B, PGGHG, ZSCAN25, TMEM259, AKAP10, BRD4, TRMT1, BAX, SIGIRR, ARHGAP1, PSMC2, NPC1, NCOR2, BCLAF1, MZT2B, ZNF558, RPS14, MAX, KDM6B, RIDA, C2CD2L, SAP30L, RTN4, AGAP4, BAG3, SPCS2, ASB7, SGO2, MAP3K7CL, VPS11, ITM2A, MYO9B, PLXNC1, SLC37A3, DTX3, GPX4, RARS2, ALDH3A2, DMAP1, HNRNPUL1, EIF2S1, COPB2, CCDC88B, RAB18, SIDT2, DHX58, LMNTD2, AKAP8, RPS9, PPP1CA, MLF2, ARL6IP6, PLP2, PITPNC1, ASCC2, MARK3, ZNF331, CDK7, TLR5, ESAM, MCM5, SEC23A, IKBKB, CCNL2, POLRMT, GRAMD1B, RPL34, CHTOP, PCIF1, LRRC59, SRP9, TAGLN2, ACAP3, PSMC3, GGA2, ALDOA, C1orf21, PIK3R1, ACAP1, CARMIL2, LUC7L, FTSJ3, RAB7A, CCNK, DNAJC8, HSF1, TANK, ADAM17, UFM1, LCMT2, KPNB1, ATP5PD, RING1, NDE1, LYAR, RALY, BBS2, RPL22L1, TAF11, RNPS1, SHARPIN, COQ10A, PSME2, SSB, SNAPC4, CLIP4, IDUA, DLG1, AKT2, HAUS1, CCDC186, TRMT2B, LGALS8, ARMH1, PPARD, CTR9, TERF2IP
Column: 41467_2017_2688_MOESM7_ESM.xlsx-a_q_0_01_log2_fc_5-Unnamed_1
Caption: Whole-transcriptome sequencing (WTS) of 1**5**  Supplementary Data 5

Genes (151): IFIT3, LYST, CASP1, CIC, CA2, POLG2, SLAMF1, ANAPC1, MIS18BP1, YES1, EEA1, FGF13, IL1R2, C1orf21, ZNF124, SLC4A7, IL21, RNF19A, DENND4A, JCHAIN, GOLM1, NRP1, CCR2, MMD, DNAJC15, SLC26A2, GZMK, FAM174B, PENK, RPL21, C3orf38, S100A9, LRBA, ESCO2, S100A8, FRYL, RGS1, S100A4, GPM6B, PPP3CC, HUWE1, BTG2, TOMM20, GLRX, ENC1, COPA, HIF1A, CD81, ITGAV, CXCR6, CBX3, RPL13A, LYZ, F2R, INPP4B, ME2, RORA, CD4, CA1, WLS, ATP8B4, H1-2, CXCL10, MRPL52, PIK3AP1, ELOVL7, CTLA4, FBXO5, ICOS, ZNF518A, RTP4, KLRB1, GZMM, VTA1, ODC1, CHIA, CHPT1, RGS2, RABGAP1L, GZMB, RPL14, SGO2, NDUFAF4, GNPTAB, UCHL3, RIOK1, HMGB1, B4GALT5, ACSF2, TOX, UCK2, ARFGEF1, BMPR1A, TRPS1, JAML, CD40LG, UBLCP1, GEM, ITGB8, LPIN1, LCLAT1, RNF130, TNFAIP3, DSE, PTPN12, RGS16, RGCC, CLOCK, IKZF2, SOSTDC1, EXT1, TNFRSF9, JUN, EGR2, ITGA4, NR4A2, SAMSN1, TMEM243, ZNF831, NEB, FOSB, SLAMF6, NMT1, IL2RA, SAMD9L, GEMIN6, CPSF7, ALCAM, IGF1R, TIGIT, VPS54, INSYN2B, BCL2, TP53INP1, ZNF512, HDAC5, TRIM13, CYFIP1, ARRDC3, BCL2A1, NIFK, BHLHE40, TOMM5, LCP2, CANX, DUSP1, IL10, CCDC180, SHISA5, CASP5, OTULIN
Column: 41467_2017_2688_MOESM5_ESM.xlsx-a_chr_exp_vs_wt-Unnamed_4
Caption: signaling and growth. Confirmatory qRT-PCRs are in Supplementary Fig. 2c. Patient clusters #2 and #**3**  Supplementary Data 3

Genes (147): BTG2, C1orf21, KLRB1, CTLA4, CD4, RGCC, JCHAIN, NMT1, RGS2, CD40LG, SLC26A2, RABGAP1L, NR4A2, VPS54, ELOVL7, OTULIN, ARFGEF1, CYFIP1, PPP3CC, HIF1A, UBLCP1, PTPN12, HDAC5, CBX3, ENC1, GNPTAB, FOSB, IGF1R, H1-2, NEB, FGF13, CLOCK, C3orf38, FBXO5, EGR2, CASP1, MIS18BP1, F2R, ICOS, CXCR6, B4GALT5, S100A9, HUWE1, FAM174B, IL2RA, INPP4B, DNAJC15, S100A4, COPA, SOSTDC1, DENND4A, LYZ, ZNF518A, PENK, ARRDC3, TIGIT, BCL2, UCHL3, MRPL52, CANX, CPSF7, RGS1, SLC4A7, TP53INP1, RNF19A, CHPT1, FRYL, CCR2, ZNF124, GEM, IL1R2, SAMD9L, GZMM, CD81, TRPS1, SLAMF6, DUSP1, LYST, LCP2, ATP8B4, GPM6B, GZMB, ITGAV, S100A8, CIC, ACSF2, INSYN2B, TOMM20, RORA, CASP5, MMD, ITGA4, TNFRSF9, JUN, ZNF512, RGS16, BHLHE40, ODC1, TOMM5, RPL14, EEA1, VTA1, CHIA, GEMIN6, RTP4, GOLM1, JAML, BMPR1A, WLS, GZMK, CA1, RNF130, CCDC180, EXT1, TOX, SGO2, LRBA, ME2, IKZF2, LCLAT1, NIFK, IFIT3, BCL2A1, DSE, TNFAIP3, POLG2, ALCAM, CXCL10, ESCO2, ITGB8, SAMSN1, IL10, RIOK1, SLAMF1, SHISA5, IL21, LPIN1, HMGB1, TMEM243, ZNF831, YES1, GLRX, NDUFAF4, CA2, PIK3AP1, NRP1, TRIM13
Column: 41467_2017_2688_MOESM5_ESM.xlsx-a_chr_exp_vs_wt-Unnamed_5
Caption: signaling and growth. Confirmatory qRT-PCRs are in Supplementary Fig. 2c. Patient clusters #2 and #**3**  Supplementary Data 3

Genes (65): CBX3, EIF4A2, UBLCP1, TRIM13, ATP8B4, ENC1, UCK2, FAM174B, JAML, RPL21, BCL2, CCR2, EEF1E1, RNF130, DSE, NMT1, NIFK, RPL14, S100A8, ELOVL7, GZMB, USP18, DNAJC15, RPL13A, VTA1, S100A9, GZMM, GOLM1, MRPL52, CLOCK, FCGR2B, FBXO5, CANX, TMEM243, COPA, PPP3CC, TOMM5, GNPTAB, FGF13, CHPT1, MIS18BP1, PTPN12, MT-ND1, ESCO2, HDAC5, SAMD9L, BMPR1A, B4GALT5, LPIN1, LAIR1, LYST, OTULIN, SGO2, RTP4, ACSF2, TOMM20, DENND4A, GEMIN6, RIOK1, CIC, ME2, UCHL3, NDUFAF4, F2R, PIK3AP1
Column: 41467_2017_2688_MOESM5_ESM.xlsx-d_overlap_murine_human-Unnamed_2
Caption: signaling and growth. Confirmatory qRT-PCRs are in Supplementary Fig. 2c. Patient clusters #2 and #**3**  Supplementary Data 3

Genes (195): IL32, AKAP19, TLN1, ITK, TRIM22, FAM170B, GIMAP1, IL23A, MAF, PHACTR2, C19orf12, H3C10, SYT11, ATM, CRLF3, CENPK, CDK6, HCST, CDH23, KLHL22, CLDN5, GP9, RIPOR2, RBPMS2, TSPAN9, CD160, RECK, SERPINE2, PF4V1, DAB2, WIPF1, ACRBP, F2R, MEOX1, VAV3, VWF, STAT1, APOBEC3G, NINJ2, GIMAP5, ZNF101, PPBP, CST7, TMEM158, CHN2, ZNF792, ALOX12, ZBP1, TPST2, S1PR1, ETS1, ST8SIA1, GNLY, GIMAP6, CTDSPL, IL2RB, KIFC3, SEC14L5, ADTRP, PVRIG, SYTL4, ZNF185, SNAP23, RAB27A, KIF5C, BEND2, TUBB1, ZFP36L2, PLCH2, ELAPOR1, BMP6, CTTN, IL18RAP, LYAR, NRGN, MYLK, BTN3A3, MMP28, IL16, SIRPG, GZMA, PRR5L, SGPP2, ARL6IP5, SELL, KLRD1, BTN3A2, CMTM5, ARHGEF3, SEL1L3, EOMES, TSPAN33, TRABD2A, RAB27B, RUFY1, SYTL2, ADRB2, SEPTIN5, CXCR3, CD2, MBP, FCRL6, RAB11FIP5, LCK, RNF214, MAT2B, ITGB1, MAP3K7CL, ABCC3, GBP4, CDKN1B, LAG3, CDC14B, ACSL5, MTURN, CABP5, TREML1, HPS6, HOPX, IL18BP, PTPRM, H2AC6, F13A1, NKG7, S1PR5, ITGA2B, JAM3, PTCRA, UBASH3A, ACACB, LRFN3, YME1L1, DKK3, CD84, PYHIN1, FCRL3, C12orf75, GRAP2, THEMIS, DISC1, GZMH, RGS18, GNG11, CXCL5, ITGB3, PTGS1, LIMS1, EFHD1, ICA1, SAMD14, MPL, CD8A, MYB, INKA1, AQP10, CLEC1B, ZNF831, ZNF683, CHMP6, TGFBR3, ITGB5, TNFAIP8, M6PR, PCED1B, LMTK3, PRAG1, AKAP7, PAM, GIMAP4, PDE4B, SELP, PI16, FYN, MAN1C1, MAPK13, GIMAP2, NMT2, TRADD, GBP5, CNTNAP1, SPRYD3, CAVIN2, NR3C2, BCL2, JUNB, SCGB1C1, FCER1A, CCL5, PJA1, TNFSF4, TMEM140, CXCR4, CA2, VCL, SRSF8
Column: 41467_2017_2688_MOESM5_ESM.xlsx-d_overlap_murine_human-Unnamed_3
Caption: signaling and growth. Confirmatory qRT-PCRs are in Supplementary Fig. 2c. Patient clusters #2 and #**3**  Supplementary Data 3

Genes (7): MMD, TIGIT, SLAMF6, CTLA4, CXCR6, RGS1, GZMK
Column: 41467_2017_2688_MOESM5_ESM.xlsx-d_overlap_murine_human-Unnamed_4
Caption: signaling and growth. Confirmatory qRT-PCRs are in Supplementary Fig. 2c. Patient clusters #2 and #**3**  Supplementary Data 3

Genes (80): IL1R2, CCL3, EEA1, IGF1R, BHLHE40, DUSP1, GPM6B, ODC1, HSPA1A, FOSB, XCL1, EGR2, CXCL10, TOX, CASP4, NR4A2, IL10, NR1I4, LCLAT1, FRYL, SLAMF1, TNFRSF9, JCHAIN, RGCC, SLC26A2, IL2RA, NRP1, ARFGEF1, ALCAM, CD81, INPP4B, SHISA5, EXT1, ITGAV, ICOS, LCP2, WLS, VPS54, ARRDC3, RNF19A, CD40LG, TNFRSF4, GEM, CD4, HIF1A, ANAPC1, JUN, BTG2, CIC, HUWE1, CPSF7, RABGAP1L, RGS2, NEB, POLG2, SLC4A7, ITGB8, PTTG1, RORA, GLRX, RGS16, CASP1, S100A4, IKZF2, HMGB1, HDAC5, SAMSN1, LRBA, ITGA4, IL21, CYFIP1, INSYN2B, SOSTDC1, TRPS1, PENK, GLCCI1, TNFAIP3, NR1I3, COPA, H1-2
Column: 41467_2017_2688_MOESM5_ESM.xlsx-d_overlap_murine_human-Unnamed_5
Caption: signaling and growth. Confirmatory qRT-PCRs are in Supplementary Fig. 2c. Patient clusters #2 and #**3**  Supplementary Data 3

Genes (353): TPSD1, HEXD, GOLGA2, ARSD, EPRS1, REXO1, SHQ1, KALRN, SIX2, ASB15, ZNF233, SLC4A3, DNM1, NAA38, SEMG2, DMKN, ABTB3, MARF1, MMP15, DMPK, SPAG8, NRBP2, MIEF1, CPS1, ZNF550, EPB42, SLC39A12, PDE6A, SH2D3C, GPLD1, ASAP3, KIR2DL3, CSNK1G1, CYBB, UPK3B, SLC2A9, KSR2, ZNF462, TIAM1, UBQLN1, OR1N1, CHCHD6, ABCA10, KRT3, DIS3L, RRP8, POTEF, ZNF516, WHRN, OR4F6, NR1I2, AGAP6, CMYA5, POTEC, OR5H15, CYP2F1, ZFHX4, SDCBP2, ADAMTS13, CC2D2B, EPN1, CYP1B1, SPEG, BCL2L13, PTH1R, PTGES2, MAGI1, COL2A1, NPIPB3, ZNF717, LRRC56, STARD9, SAMD4A, C1orf50, PCDHGB4, PIEZO1, RANBP6, KMT2C, ACAD10, CFAP206, DYNC2I1, ABCB6, MTTP, COL15A1, TDRD9, MMS19, ZFYVE26, BRF2, HR, HIVEP2, OR6C6, SETD9, SEC16A, COL5A1, SLC7A7, AHCTF1, S100A10, BRCA1, AQP7, ZNF527, THEM5, ACSM6, GON4L, ZNF408, SACK1C, MELTF, RNH1, SLC26A1, RAP1GAP, APOB, PTPRK, FAM171B, RYR3, GPATCH4, RNASET2, CELA1, NR1H2, C19orf33, UGT2B15, SLC25A34, MAPKBP1, TANGO6, FGB, OTUD7A, ITIH1, ZNF142, LAMC3, STAT5B, HTR3B, RIN3, PRSS12, DDX20, TAS2R8, DMRT2, ADPGK, G3BP2, HEG1, C6orf132, USP35, HTRA1, SGSM2, GALNT11, ETFDH, MUC5B, IKBKE, ALDH3A1, SCN8A, ZNF160, RIC8A, PHF2, NRXN2, ADCY10, CLDN16, DDIAS, CHD5, OR7G3, CFAP91, SLC28A1, PDE6B, EPB41, MIOX, ADAM33, FRG2C, WDR81, MGAT5B, TMEM74B, TDO2, MSH4, PRRC2B, ATM, DCTN1, CLEC18C, KIAA1671, CYFIP1, IFFO1, ALK, KDM8, USP53, JAK3, NUCB2, FAT1, EP400, ZNF844, DCBLD2, CCDC183, OR2T5, COL21A1, ZNF91, SRL, ICAM1, SPTB, CHEK2, ZSCAN25, RBBP6, IGLL5, PMP2, PTPRQ, GPR157, TMTC4, ANO7, NUP153, EGFL7, ZNF212, SPATA9, VEZT, KCNN2, KRTAP9-2, EDA2R, ZNF556, CD33, SPATA21, GABBR2, PRDM1, PPP1R26, FBXW7, DUSP12, SPMAP2, TENM2, ERICH6B, FGF5, KRTAP1-5, UGT2B28, DPP10, SURF6, HOXA1, SYNM, WDR35, TSC1, SLC41A3, FXR2, POU6F2, MTMR3, SPATA31F1, DNLZ, EIF3K, TMEM71, SHPK, CLEC1B, GALNT7, IGFN1, OBSCN, USP34, SLC67A1, NEB, HRCT1, C2orf76, ADCY4, ARRDC2, GPRC6A, URB1, MASTL, LRSAM1, PITPNM1, DPYD, AFMID, RLF, MUC16, MB21D2, NUMBL, SLC8A3, ZAN, CA1, MAML3, DCTPP1, TNR, CIRSR, SHROOM2, RELN, PPP2R3A, CKM, CSMD2, KAT6A, OR2T12, BAZ2B, ANPEP, PLEC, FNDC1, ZDHHC16, TTN, WRNIP1, OR2T34, ZSWIM1, CCDC66, SIDT2, PRR14L, KLHL14, IL36R, DOCK10, TRIM68, GJB2, KCNMB3, MIER2, COL27A1, SNAPC4, KMT2D, ZNF254, FASTKD1, VPS16, RABEPK, SORBS1, CR1L, TOX2, AMBRA1, NOTCH1, CASP6, SCMH1, GJB4, NOL8, GCM2, PNRC1, RAB11FIP1, TULP4, COL7A1, PCNT, CAMTA1, BRCA2, RREB1, GGT1, TBC1D2, STXBP5, WDR48, SYNE2, DAAM1, LCE2C, COLEC12, ERMARD, VWA2, FGD4, GPSM1, OR2A7, HOXB1, LRP1, OR4A47, TRAK1, HSPA9, ERVFRD-1, BRAF, CLCN2, LRRIQ1, MAML1, SLC9B1, ISL1, ASZ1, BMP2K, MPEG1, SNUPN, CPXM2, CDKN2A, ZNF469, ELP1, PAFAH2, SCLY, PKD1
Column: 41467_2017_2688_MOESM20_ESM.xlsx-c_Freq_TP092-Unnamed_7
Caption: dynamics of clonal compositions. a ATM mutations identified in WES (54 cases) and TAS (**18**)  Supplementary Data 18

Genes (478): CD300LG, ADAM2, MUC20, REXO1, RIMBP2, RABEPK, ZNF530, WWOX, ADAMTS3, KRT24, THNSL2, KRTAP4-3, PDZRN3, CKAP4, MLH1, SLX4, AK9, HLA-A, CTTNBP2, KIF16B, ZNF579, HAVCR1, ZNF491, PKD1, CD1A, DCAF13, NKTR, IL36R, SARDH, SV2C, TGIF1, TSC2, RYR3, DNAH14, OSBPL1A, GFAP, PRDM1, PGBD2, TEAD4, RTN4RL1, MEF2A, FAM131B, ARHGEF38, PRRC1, ANO7, CD5, ANKRD34A, NUCB2, ATG2A, ANKRD62, ZNF248, LSM14A, LAMB4, HS1BP3, PCDHGA1, GALNT7, DCAF8, OR11H12, PRDM10, SDK1, ARSH, FAT3, SYNJ1, NEFH, DHDH, POT1, SDHA, HOXB1, SLITRK3, NHSL2, USP9X, OR7G3, EPPK1, FPGS, PRUNE2, CLSPN, SIGLEC1, INTS15, TMEM121, FAM171B, JAKMIP3, SLC34A2, ZNF717, KDM1B, COL15A1, DDX11, SUPT4H1, CACNA2D3, ARID2, CCDC183, LRATD1, NCAN, ANKRD36C, PARP1, COX7A2, ZNF225, HLA-DRB1, PCDHA9, ADAMTS13, SAMD10, PSMD8, PCDHB13, ATP13A3, FLG, TLX2, STK36, C19orf33, ZNF844, BBS10, SLC11A1, BRCA1, TMEM82, PDPR, SERINC1, AHNAK2, PRSS36, FLNA, SVEP1, CPNE1, TJAP1, STK32A, HSF4, AIRE, IGLL5, ZPR1, MCAT, RAD23A, ZNF506, UBE2F, AGFG2, CNTNAP3B, IRS1, TNFRSF8, CRB2, BPIFB6, RING1, PKD1L2, NEB, LTBP4, DYSF, RPTOR, DDX28, SMPDL3A, ZNF664, JAK1, PTPRK, PRDM2, OR2S2, CYP2A6, IL31, CCDC66, GOLGA1, ZDHHC11, MESP2, RUSC2, TSPYL1, FAM161A, DCTPP1, CACNB3, LCN1, ZNF142, LRRC17, CYP2F1, FNBP4, SETD2, KCNG2, DMKN, ZNF644, ALK, ADGRF5, OXA1L, SELENOO, FCGBP, EFCAB13, AIPL1, PPP1R36, DSC2, GCC2, FBXO2, ZDHHC3, TENM4, KATNAL2, MYO18B, NTN4, PTPRC, DBH, DEFB132, FAM174A, COL4A2, LAMC3, SENP1, KRT77, RHBDD3, LRP2, C21orf58, PIK3CD, POTED, KLHL33, PDZD2, KCNN2, TUSC1, EEF2KMT, MIDEAS, ZNF831, NUMBL, BCLAF1, NEIL2, IGF2R, PSTPIP2, PIGG, PAQR5, UMODL1, ENPEP, PLEKHA7, ZFHX3, FYB1, SLC35D1, NAPSA, ADAMTSL4, C1QTNF1, RFPL1, KLHL30, DND1, WHRN, AQP4, CARD10, HLA-DQB2, KMT5A, KIAA1549L, FBLN1, ATP2B4, SLC7A13, POLM, ALPI, MYBL1, KLF2, HKDC1, ACSM2B, CDSN, PDZRN4, COL11A2, TDRP, OR5H14, HEG1, DCHS1, MCAM, KCNU1, MUC5B, SNRPA, SPEN, PCSK5, OR1N2, ADGRG4, KRTAP17-1, CKAP5, RIGI, LRRN3, GPSM1, NLN, ZNF236, ANLN, DMRT2, DMAP1, MORN1, CCDC180, NCOR2, RAD51D, OR10J5, DNAH3, OPLAH, PDILT, TPCN2, TSPAN11, CCN1, BRD9, SPATA31E1, ANAPC5, BTNL8, FRMPD1, SGSM1, PTPN18, FAM120AOS, SPATA31F1, RP1, LCN15, FMNL1, GJB4, MDC1, BCAM, PLA2G3, CASZ1, RBMXL3, AAGAB, FAM53A, ABCA13, TSACC, AMBRA1, DHRS9, FAN1, SAMD4A, SART1, ZWINT, FBN2, MUC12, ZNF687, EZH2, UTP20, WDR38, TRIML1, SSTR4, OR2T5, TRMO, PCGF1, EWSR1, RBM23, UAP1L1, GPR142, LAMA2, DNLZ, ITPKB, USP6, CATSPERG, FGD1, CNN3, ZNF219, FZD7, PCDHA7, BSPRY, RPL14, CCDC43, LRRC26, BCL6, MRPL57, PPIL6, RBM12, CTBS, IARS1, SS18L1, HMCN2, TRPM1, BCHE, KANK3, NLRP1, RAD51C, NR1H2, PWWP2B, TANGO6, TMC3, OR1J2, FUT2, SMIM2, PLEC, CHI3L1, TMEM255B, ACOT13, DAB2, UBQLN1, DCHS2, PRSS3, SMCO4, FITM1, PSMA1, MAPK6, OTOG, MYBPH, RAD1, LRP1B, SCN4B, PCDHA1, NUTM2G, XAB2, KCTD3, CFAP251, OR4L1, FHDC1, COL27A1, SH3BP2, MTAP, RTP2, ZNF408, DRD4, TSC22D1, KIAA1755, CYP2A13, OR8S1, MAML2, KCNMA1, RHPN2, FAT4, WDR81, SLC7A9, GSTM5, PCK2, VWA2, ACOT1, ACIN1, NTSR2, FNBP1, TTN, SPTBN4, OR1B1, CHAT, CHD1, SPP2, GLI2, TBC1D2, LRRIQ1, RIC8A, NWD1, SUN1, PSORS1C1, LAMA5, KIAA0586, ESPL1, SLC39A14, ANAPC1, GLT6D1, ARSG, OBSCN, UGT2B15, SKIDA1, NSFL1C, DNASE1, ALDOB, RTKN2, KMT2D, SLC34A3, ZCCHC8, MUC16, VCF2, DLEC1, USP11, SCFD2, ZBTB49, XPO5, CACNA1B, GABBR2, KRTAP29-1, VSIG10L, OR5F1, CELA1, KAT6B, KRTAP9-8, CS, ZAN, SLC35B2, PRKD2, SCNN1D, MOCS1, DENND2B, INPP5F, SPINK13, GABRE, VIPR1, MAP7, LRRC56, LCT, SLC26A9, FYB2, ATAD5, DIP2C, IFNA16, SMTNL1, PREX2, GALNT12, JAK3, IFT140, RD3, MAD1L1, OR2C1, ZNF566, ELP1, NEDD9, CEP170B, IFT57, MED15, FBXW9, TOX2
Column: 41467_2017_2688_MOESM20_ESM.xlsx-d_Freq_TP093-Unnamed_7
Caption: dynamics of clonal compositions. a ATM mutations identified in WES (54 cases) and TAS (**18**)  Supplementary Data 18

Paper: PMC5814445 (part 1 of 7)
